Paper: PMC11415664
Source: Rummagene, which extracts columns of genes from supplementary tables. Genes are given as human symbols even where the study used another organism, and not in the table's order.

Column: mmc1.docx-1-Urban-Rural_Gradient
Genes (5): ADGRL3 IL1A IL2 IL3 IL4
